Source: Rummagene, which extracts columns of genes from supplementary tables. Genes are given as human symbols even where the study used another organism, and not in the table's order.

Genes (34): SAR1B, PCSK1, DGAT1, ARX, ALG8, WNT2B, SLC39A4, SKIC3, TMPRSS15, TREH, LCT, SLC10A2, RFX6, SPINT2, APOB, MYO5B, AGR2, DCXR, TTC7A, MPI, EGFR, SLC26A3, STXBP2, TERT, SKIC2, SLC5A1, SLC9A3, SI, PERCC1, NEUROG3, EPCAM, SLC7A7, AR, AP1S1
Column: 439_2022_Article_2501.nxml--Name
Caption: electrolyte transport, barrier disruption, and defects in tissue development and regeneration (Tables 1 and **2**)  Intestinal phenotype and clinical characteristics of CoDE disordersEpithelial transportSLC26A3SLC9A3GUCY2CSLC5A1SLC10A2SLC51BSLC39A4SLC7A7Epithelial enzymes and metabolismLCTSITREHPRSS7 /TMPRSS15DGAT1PLVAPMTTPAPOBSAR1BAGR2Epithelial trafficking and polarityMYO5BSTX3UNC45AEPCAMSPINT2TTC37SKIV2LSTXBP2TTC7AMPIALG8AP1S1Enteroendocrine cell functionNEUROG3ARXPCSK1RFX6PERCC1Stem cell functionRTEL1TINF2ACDPARNTERTDKC1WNT2BEGFR

Genes (13): TREH, SKIC2, RFX6, DKC1, EPCAM, SI, TTC7A, MYO5B, SLC10A2, DGAT1, SLC7A7, STX3, PLVAP
Column: 439_2022_Article_2501.nxml--Gene_name

Paper: PMC10182130
